Paper: PMC9729101
Source: Rummagene, which extracts columns of genes from supplementary tables. Genes are given as human symbols even where the study used another organism, and not in the table's order.

Column: 41588_2022_Article_1208.nxml--Unnamed_0
Caption: After sample QC, we first compared gene-based rare-variant burdens between **1**  Stages 1 and 2 and meta-analysis AD association statisticsGeneSORL1LOF + REVEL ≥ 50LOF + REVEL ≥ 75LOFTREM2ABCA7ATP8B4ABCA1ADAM10
Genes (6): ADAM10, ATP8B4, ABCA7, TREM2, SORL1, ABCA1

Column: 41588_2022_1208_MOESM5_ESM.xlsx-figure_2a-Unnamed_0; 41588_2022_1208_MOESM5_ESM.xlsx-figure_2b-Unnamed_0; 41588_2022_1208_MOESM5_ESM.xlsx-figure_2cd_odds_ratios-gene_name; 41588_2022_1208_MOESM5_ESM.xlsx-figure_2cd_dosages-list_of_prioritized_variants_per_gene_with_case_control_dosages; 41588_2022_1208_MOESM6_ESM.xlsx-figure3-gene_name
Genes (10): CLU, ABCA7, ACE, RIN3, SORL1, ATP8B4, ADAM10, ZCWPW1, TREM2, ABCA1
